Paper: PMC7225916
Source: Rummagene, which extracts columns of genes from supplementary tables. Genes are given as human symbols even where the study used another organism, and not in the table's order.

Column: cancers-12-00877.nxml--Cell_Immunophenotype_proportion_from_all_cells
Caption: CD68 expression correlated with inferior OS, whereas CD163 expression was not associated with outcome (**Table 2**)  Cox regression analysis as continuous variable at univariate level showing association of gene expression levels with FFTF, DSS and OSHRCD274 (PD-L1)IDO-1CD68CD163
Genes (6): IDO1, CD68, HR, CD274, CD163, TNFRSF8
